Paper: PMC6710982
Source: Rummagene, which extracts columns of genes from supplementary tables. Genes are given as human symbols even where the study used another organism, and not in the table's order.

Column: mmc1.xlsx-Table_S1-Table_S1_List_of_764_testis-specific_expression_probes_690_genes_C1_class
Caption: Table S1. List of 764 testis-specific expression probes (690 genes, C1 class). Table S2. 21 CT genes in ESCC identified in this study
Genes (646): WFDC3 ACRBP SAXO4 TEX44 ADCY10 KNL1 SLC9B1 CENPH GDF9 C9orf43 BUB1B NPAP1 POU4F1 TEKT4 POTEC SPACDR FAM9C DDX20 PRPS1L1 PAOX ERICH6 CSAG1 ARMC12 PRSS21 IHO1 SEPTIN12 MEX3B INCA1 OAZ3 CDC25C CDCA8 CCDC38 SPA17 TSKS AKR1E2 SPANXN4 TTC23L PRSS38 SPACA9 C4orf17 RNF148 RPA4 GRK4 SYCE2 RNF113B CCDC62 RIBC2 H1-7 DBF4 NCAPH RHOXF1 DDX43 TTC21A ADAM32 CPA5 C1orf146 PROCA1 WDR93 C1orf56 CMTM2 SSX5 LRRC27 CDKN3 FSIP2 RAB41 PRM1 HROB TRIM17 SRSF12 NKAPL TROAP TOP2A H3-4 ABHD1 GARIN1B REXO5 FBXL13 GTSF1 TDRD6 PRR30 ORC6 LRRC72 FAM181A DNALI1 FEZF1 OR3A3 GUCA1A PCP2 CABLES2 BHLHE23 FAM221B SPPL2C CCDC27 CRISP2 STKLD1 POTED IL21 SSMEM1 EID3 MEIOB C12orf60 ZC3H11D CDRT15L2 FMR1NB LCA5L ARGFX SYNGR4 STPG3 RIBC1 SLC22A14 LRRC71 SLC6A16 DEFB121 CRACD SPATC1 GINS1 OR2J2 SPATA32 PRR22 CLPB TRIM42 C9orf153 HEATR4 CCDC15 SLFNL1 TEX101 TMEM270 LYLDT1 CCDC89 CIMAP1C PCSK4 TEKT5 SPINK2 TBL2 ADAD2 PSORS1C1 MOS FBXO24 ITPRIPL1 DYNLRB2 EFCAB3 FTMT OR2H1 MAGEC1 SPMIP3 KLHL35 DRC2 XAGE3 YPEL1 OLAH PLK4 ASB9 TCP10L CMTM1 OXCT2 CCDC169 POM121L12 PTTG1 GSG1 C3orf22 HENMT1 RBM44 IZUMO4 TTK BRME1 SLC1A6 GDPD4 MORN3 FOXB1 GRID2 PFN4 LRRC73 ZMYND15 RNF17 PKMYT1 TTC16 HSD17B3 CIMIP6 SLC6A2 NUPR2 POTEG RNF32 GARIN5B NOBOX DLGAP5 ARMC3 CT47A12 KRTAP10-12 GOLGA6A CFAP300 SGO2 ZNF479 LRRC18 CGB2 ACSBG2 C16orf78 L1TD1 KCTD19 TOMM20L MFSD6L CABYR TMCO2 GLIPR1L2 CFAP141 TRIM49 ZFAND4 ARHGAP28 TDRD12 PRKACG CDCA2 LRRC52 LYZL2 CNTD1 H2AP ZNF683 MAGEA11 SYCP1 OVOL3 PKDREJ OR2C3 DNAAF8 ACTRT2 FSCB GOLGA6C ACTRT3 GARIN3 TRIM36 CLEC12B WDR62 OR56A3 LRWD1 CAGE1 IZUMO2 DRC7 TMEM89 MOV10L1 TESMIN DIAPH3 CT47A11 ATP1A4 TPRX1 SUN5 MAGEB2 AANAT AQP5 RPGRIP1 FTHL17 UBL4B ROPN1 AKAP3 ODF4 SPDYA SPACA5 CATSPERG HJURP PJVK TBC1D21 CLSPN FHAD1 SPATA31H1 TSGA10 EFCAB10 KIF18A GML LY6K KRT25 ZNF705A SMC1B ZCWPW1 MAGEA2B CSTL1 TRIP13 ZCCHC13 STAG3 KIF24 LEMD1 ATP8B3 FRMPD1 CRYGC FBXW10 CDC25A SDK2 TBC1D26 MND1 SACK1F GARIN1A MAGEB1 CLRN2 TULP2 ZMYND12 OIP5 GOLGA8F TMEM217 C1orf167 CHODL CCDC136 DTL CIMAP1A TTLL10 LRRIQ3 PIH1D2 DEPDC1 SPATA31G1 ADAM20 LELP1 ZC2HC1C KDM4D TP53TG3C PDCL2 TMEM239 IQCF1 HMMR PRM2 MTFR2 CIMIP2C C20orf141 KLHL10 DDIAS FAM187B PRR19 LRGUK FBXO15 CATSPERE UBE2S NBPF6 IL31 DNAI7 SPANXN5 PRDM13 CCDC188 PHOSPHO1 PIAS2 TDRD1 IGF2BP3 PHF7 SPMIP5 TMEM210 CCDC157 KRT26 SSX2 SMIM23 CENPU EFCAB5 ETV2 SSX7 CIMIP7 PRR23C AGBL5 ACP4 DNAJB8 NEK2 ACTL8 SYCE1 RBMY1B MYO3A SPACA3 C10orf67 GARIN5A SPATA19 CCDC42 TTC29 FREY1 RPL10L TTLL8 MROH8 OR11A1 SSX3 STK31 HBZ TP53TG3 RTP2 SPATA24 DRICH1 FAM229B GSC2 POTEB MLF1 AZIN2 FLACC1 ZNF730 IL5 HMGB4 TMCO5A OBP2B KRT33A ACTRT1 PABPC3 GARIN4 TIMD4 LOC730098 PNMA5 H2AC1 C6orf52 YBX2 RPL39L TXNDC2 DMBX1 CDCA5 BSX NT5C1B TGM7 TEX13B ZAR1L AK8 SPATA17 CIMAP1D FAM209A SYCP3 GOLGA6L2 PENK CIB3 EPHA8 FAM217A POU5F2 TCP11 DMC1 EGR4 SPATA31E1 MAGEA12 PPM1J BARHL2 ODAD2 HSPA4L PRSS54 NLRP5 LDHAL6A CCDC7 CDC45 CDKL4 GIP STPG4 AUNIP FSHR ZMYND10 KIF2C NT5DC4 NAA11 DRC5 CFAP53 DYNLT2 BEAN1 CT47A1 TNP1 CCDC34 TSACC C10orf53 SIRPD CBX2 ODF2 IL13RA2 C16orf95 REC114 WDR87 CFAP96 PLAAT1 DMP1 COX6B2 TRIM43 OR10D3 CFAP58 NUF2 MAGEA4 RAD51AP2 TUBA3C TTLL13 TPPP2 PAGE2B C11orf42 FAM194C NANOGNB CDRT15 CNBD2 C16orf90 RFESD TUBA3D M1AP SPATA46 MNS1 SSX2IP MCMDC2 OR4M1 CCIN INSL3 SLC52A3 H1-8 HES3 ADAM7 SEPTIN14 CCNB2 SCAND3 RBMY1E TDRD10 OR1D2 ZNF705G KPNA2 DNAJC5B DKKL1 ATXN3L PPP3R2 SUN3 XKR3 PFN3 C11orf65 CFAP107 SPEM2 SYCP2 NEK10 TSPYL6 RGS22 USP50 KRABD1 SGO1 PRAME SYCE1L SPATA33 QRICH2 IQCF2 IQCF6 NR6A1 BOLL RNF151 AURKC C11orf91 TKTL1 OR7E24 PRAMEF12 DRC10 SOX30 TPX2 CKS2 SMCP ZNF729 OR4N4 PRR23B HERC5 SYCE3 GGN ZNF165 NKX2-8 IQCF3 CCDC172 FNDC8 CATSPER1 ELSPBP1 MEIG1 UTF1 DEFB123 C8orf74 TSPAN16 ACTL7A RAD51 DYRK3 HORMAD1 MAJIN GKAP1 VRTN HDGFL1 CHCT1 KLF17 PIWIL2 CCDC185 GPX6 C5orf52 SAXO5 CCT6B MAGEA8 AKAP14 LRIT1 FANK1 CFAP97D1 NANOS2 SULT6B1 CFAP92 PLK1 PATE3 ENTHD1 AHRR CETN1 RNASE11 ZNF679 TEX35 FSIP1 PRR23E WDR64 CCDC116 TEX29 FAM133A SPMAP2 BRIP1 TSSK6 C20orf173 TNP2 EPPIN SPANXB1 ZBTB32 CSNK1A1L C16orf86 SOFU1 ALLC OTOG KRT33B FAM186B TLCD3B SLC30A3 EME1 TSBP1 TBATA TEX46 NME8 ANKRD45 SLC36A3 BUB1 LIAT1 MYBL2 CIMIP2A TACC3 ASF1B PLAC8L1 OR56A4 HTR7 SPACA1 KIF15 VCX2 CCDC150 OOEP CCDC158 ACR RAD21L1 LDHC PDHA2 PBK CAPZA3 ZNRF4 MS4A14 AURKA SAXO1 C1orf94 C22orf23 ACRV1 KCNV2 CATSPER3 MAK TFDP3 TTLL9 TEX19 TCL1B

Column: mmc1.xlsx-Table_S1-Unnamed_2
Caption: Table S1. List of 764 testis-specific expression probes (690 genes, C1 class). Table S2. 21 CT genes in ESCC identified in this study
Genes (650): RAD51 FBXO24 TACC3 POM121L12 NBPF6 GARIN1A VRTN HROB FBXW10 EFCAB10 DNAJB8 SPATA31G1 TPX2 SSX2IP KLHL35 CCDC7 CNBD2 PRAME LRRC18 H3-4 MYO3A TMEM217 LRRIQ3 OTOG CCDC89 SSX2 UBE2S FBXO15 TTK NAA11 SPACA1 PFN4 VCX2 PPP3R2 PLAAT1 FRMPD1 HENMT1 ZC3H11D ACTRT1 SPANXN4 IGF2BP3 HYAL4 DTL EGR4 ZNF257 TSBP1 STK31 MLF1 MFSD6L AKR1E2 SMC1B POTEM SGO2 C5orf52 OOEP CBX2 CCDC150 COX6B2 LRRC52 MAGEA4 KRT25 HTR7 KRT33A ACP4 AUNIP PLK1 RNF148 PNMA5 RNF113B C12orf60 TULP2 BARHL2 CLPB IQCF1 FOXB1 CRACD CCT6B TSGA10 M1AP TEX29 CCDC169 KRT26 CAPZA3 RGS22 OR56A3 DRICH1 CKS2 AHRR TRIP13 OR2J2 CCDC157 KNL1 KIF15 POTEB PRR23E KLF17 CDCA8 PVRIG OR10D3 CATSPER1 ABHD1 C11orf91 C10orf67 DRC2 TEX44 CCDC116 DLGAP5 UBL4B MAJIN SLC6A16 CFAP53 KIF18A SPATC1 PRDM13 CCDC15 SPATA31E1 MND1 CCDC62 SGO1 LYZL2 PIH1D2 ACTRT3 ATXN3L GARIN5A MROH8 TRIM43 ORC6 PHOSPHO1 MAGEB2 NEK10 CLRN2 MAGEB1 PKMYT1 CFAP96 OR4M1 C8orf74 SPEM2 NME8 CDKL4 PRM1 TESMIN PIAS2 TEKT5 PRSS54 CPA5 NUF2 TNP1 TTC29 NKAPL ROPN1 ODF2 KCTD19 SPATA24 LRRC71 CSAG1 TDRD12 ARMC12 DDX20 FBXL13 FREY1 PROCA1 LYLDT1 C22orf23 HJURP GLIPR1L2 MTFR2 MEX3B FAM229B DMBX1 C11orf65 CENPH WDR64 TKTL1 DEFB123 CIMIP2C TRIM36 ARHGAP28 IQCF6 ZMYND12 BUB1B TPRX1 FAM221B LYPD4 TTLL9 AURKA RIMBP3 OR7E24 FAM9C UTF1 ALLC FAM187B C20orf173 SLC30A3 ACTRT2 ZNF705G CCIN LRWD1 TUBA3D FEZF1 GARIN1B RFESD C9orf43 PRR21 GINS1 CIMAP1A SOCS7 TLCD3B PRR22 CABLES2 WDR93 NLRP5 TIMD4 LIAT1 SPANXB1 H2AB2 RTP2 TFDP3 TMCO2 DDX43 FSHR ARMC3 CGB2 OIP5 DBF4 TTLL10 SAXO1 GRID2 GOLGA6A CIMIP2A NCAPH AANAT SPACA5 POU4F1 LELP1 WFDC3 SOX30 TBL2 GML H1-7 C6orf52 LEMD1 TSPYL6 IZUMO4 CENPU CT47A11 RHOXF1 STPG3 CABYR TPTE SPMIP3 C1orf167 L1TD1 LCA5L CSTL1 DYNLRB2 CDCA2 TXNDC2 PLK4 PABPC3 NOBOX SULT6B1 PCSK4 IQCF3 RDM1 IZUMO2 CIMIP6 OR2H1 MAGEA12 MCMDC2 HSPB9 HERC5 ARGFX FAM217A TOP2A FSCB SPACDR SAXO5 C20orf141 CIMAP1C RNF17 SPATA19 RIBC1 ZCWPW1 ACTL8 DNAJC5B ACRBP TSKS ODF4 C16orf86 LRRC27 OR1D2 ZAR1L SPACA9 SEPTIN14 CCDC27 AQP5 FSIP1 RBMY1B SSX7 TGM7 PATE3 KRABD1 PRAMEF11 TP53TG3 FNDC8 IL13RA2 PPM1J TMEM270 PRKACG NPAP1 CAGE1 DNALI1 ANKRD45 SYCE1 HORMAD1 CDKN3 CCDC158 ZNF729 TSACC DIAPH3 TTLL13 TDRD10 RPA4 TEX19 RAD21L1 HSPA4L CCDC185 ZFAND4 DNAI7 RPGRIP1 KLHL10 EPHA8 CCDC38 CFAP300 LDHC KIF24 PENK ZNF165 NANOGNB BRME1 RIBC2 CHCT1 IL31 GOLGA6L2 EFCAB5 TRIM42 GOLGA6C PHF7 TDRD1 PSORS1C1 SSX3 GARIN5B MAGEA2B SSMEM1 PGBDF TMCO5A SPATA46 KIF2C HBZ GDPD4 SYCP2 NT5C1B AKAP3 FAM194C TTLL8 GGN TTC16 TUBA3C MNS1 XKR3 CDRT15L2 TCL1B ACRV1 PAGE2B CDRT15 RNASE11 AGBL5 PKDREJ CDCA5 C1orf56 SPATA17 POU5F2 DRC5 ADAM32 TBC1D26 DDIAS CATSPERG LRIT1 TCP11 LDHAL6A SLC6A2 ELSPBP1 SYCE3 PRR30 RBM44 OAZ3 TEX35 SMCP CDC25C BSX ZNF479 ERICH6 OLAH SCAND3 RPL39L MOS C16orf78 GPX6 C4orf17 PLAC8L1 HMMR TSPAN16 TBC1D21 MOV10L1 FTHL17 STKLD1 EPPIN GTSF1 RAD51AP2 ANTXRL STPG4 C16orf90 ZNF99 H2AP H1-8 SIRPD C1orf146 TEX101 SPATA31H1 SPA17 HES3 WDR62 PRPS1L1 ADAD2 MORN3 ADAM7 SACK1F YPEL1 SYCP3 CCNB2 ZMYND10 TRIM17 TEX13A ADAM20 KRTAP10-12 SLC9B1 PCP2 LRRC73 FSIP2 HSD17B3 SLFNL1 IL21 AK8 CRYGC DRC10 HEATR4 ACR SSX5 MAGEA11 FTMT ACTL7A FAM186B CRISP2 H2BC3 SPATA32 TTC21A OR11A1 C11orf42 ATP8B3 MAGEC1 PIWIL2 NOX5 TNP2 GARIN4 CDC45 CFAP107 QRICH2 ATP1A4 RNF151 TMEM210 DMC1 RPL10L ZC2HC1C OR4N4 BOLL SDK2 H2AC1 TDRD6 NR6A1 SPMAP2 CMTM2 SLC22A14 OR2C3 FAM181A MS4A14 GUCA1A KDM4D CFAP92 PRSS38 ODAD2 GSC2 CCDC42 CCDC34 ACSBG2 C1orf94 DYNLT2 CFAP141 FAM209A ZNF683 FAM133A GKAP1 DKKL1 PFN3 CDC25A AKAP14 DRC7 CATSPERE NANOS2 FHAD1 ASB9 INCA1 SLC1A6 TEKT4 PDCL2 ASF1B EID3 CIB3 PRSS21 GRK4 SUN5 FANK1 PBK MAK STAG3 MAGEA8 DNAAF8 REC114 AURKC INSL3 GDF9 PJVK SYCP1 KRT33B SLC52A3 OR3A3 TROAP CFAP97D1 SYCE2 ETV2 GARIN3 MEIG1 BUB1 CETN1 GOLGA8F WDR87 CCDC136 OR56A4 MEIOB TMEM89 FMR1NB C10orf53 SMIM23 CLSPN PRR19 SLC36A3 SPPL2C CATSPERQ GOLGA6L6 DMP1 ZMYND15 ENTHD1 CTAG1A RNF32 SEPTIN12 MYBL2 SPANXN5 NEK2 PRR23C CFAP58 SAXO4 POTED TPPP2 FLACC1 CMTM1 PAOX TBATA PDHA2 C3orf22 PRR23B SPATA33 LY6K NKX2-8 SPINK2 HDGFL1 DEFB121 KCNV2 IQCF2 LRGUK GIP SPACA3 TRIM49 XAGE3 ZNRF4 IHO1 BEAN1 PTTG1 CHODL SYNGR4 PRAMEF12 PRM2 IL5 DEPDC1 RAB41 ADCY10 SYCE1L EME1 CNTD1 ZNF730 HMGB4 USP50 SRSF12 OXCT2 CCDC172 SOFU1 KPNA2 GOLGA6L1 TCP10L DYRK3 TOMM20L OBP2B ZCCHC13 CLEC12B CSNK1A1L CIMAP1D TTC23L BHLHE23 BRIP1 NT5DC4 SPDYA ITPRIPL1 TEX13B SUN3 GSG1 OVOL3 TSSK6 YBX2 EFCAB3 C9orf153 ZBTB32 CATSPER3

Column: mmc1.xlsx-Table_S2-Table_S2_21_CT_genes_in_ESCC_identified_in_this_study; mmc1.xlsx-Table_S2-Unnamed_2
Caption: Table S1. List of 764 testis-specific expression probes (690 genes, C1 class). Table S2. 21 CT genes in ESCC identified in this study
Genes (21): HJURP CLSPN MAGEA4 AURKA KIF2C CABYR TOP2A TPX2 BUB1 CDC45 DTL CDCA2 CDKN3 MAGEA11 TRIP13 NEK2 MAGEA2B CDCA5 PRAME CAGE1 MAGEA12
